Paper: PMC6400991
Gene lists read by software from the paper's tables and supplementary files (Rummagene). Names were converted to human gene symbols, whatever the organism studied; row order is not kept.

Column: fimmu-10-00180.nxml--Gene
Caption: and tested for sex-differential expression. The 20 most significantly sex-dependent genes are shown in **Table 2**  Gene cluster #1 genes with significant differences in expression levels between males and femalesMOXD1STAP1PAWRPTPRKCD40DPF3FCRL5CD19FAM129CSPIBBLNKCDCA7LTSPAN13KHDRBS2NXPH4RALGPS2CD22FCRL2ADD2TCL6
Genes (19): ADD2, BLNK, CD19, CD22, CD40, CDCA7L, DPF3, FCRL2, FCRL5, KHDRBS2, MOXD1, NIBAN3, NXPH4, PAWR, PTPRK, RALGPS2, SPIB, STAP1, TSPAN13

Column: Table_6.xlsx-Gene_cluster_1-Supplementary_Table_6_-_Sex_differences_in_gene_cluster_1_full_table
Caption: sex-differential expression. The 20 most significantly sex-dependent genes are shown in Table 2 (see **Supplementary Table 6**)  Click here for additional data file
Genes (129): ABCB4, ADAM28, ADD2, ARHGAP20, BACE2, BANK1, BCAR3, BCL11A, BCL7A, BEND4, BHLHE41, BLK, BLNK, BTLA, CBLN3, CCDC106, CCSER1, CD19, CD200, CD22, CD24, CD37, CD40, CD72, CD79A, CD79B, CD80, CDCA7L, CDK14, CELSR1, CHAD, CLCN4, CLEC17A, CNR2, CNTNAP2, COBLL1, COL19A1, COL4A4, CORO2B, CPNE5, CR2, DENND5B, DIRAS1, DOK7, DPF3, DTX4, DUS2, DYNC2I2, E2F5, EBF1, ENAH, FAM111B, FAM177B, FBXO10, FCER2, FCRL1, FCRL2, FCRL5, FCRLA, GGA2, GNG7, GUCD1, HLA-DOB, IFT57, ILDR1, KCNH8, KHDRBS2, KLF8, LAMA5, LAMC1, LARGE1, LARGE2, LCN10, MACC1, MACROD2, MOXD1, MS4A1, MTCL1, MYO1B, NEK8, NETO1, NIBAN3, NXPH4, OSBPL10, P2RX5, PALM2AKAP2, PARM1, PAWR, PAX5, PCDH9, PEG10, PKIG, PLEKHG1, PLEKHG7, PLPP5, PNOC, POU2AF1, PTPRK, RALGPS2, RAPGEF5, RASGRP3, RHPN2, SCN3A, SEMA4B, SIPA1L3, SLC2A5, SLC38A11, SLC9A7, SNX22, SOX5, SPIB, STAP1, STRBP, SWAP70, SYBU, SYNPO, TCL1A, TCL1B, TEAD2, TNFRSF13B, TSPAN13, UGT8, USP6NL, VPREB3, WNT16, ZBTB32, ZDHHC21, ZNF608, ZNF860
